Paper: PMC9931940
Gene lists read by software from the paper's tables and supplementary files (Rummagene). Names were converted to human gene symbols, whatever the organism studied; row order is not kept.

Column: nihms-1826376.nxml--Gene
Caption: NAS treatment in our GWAS based on a Bonferroni-corrected p-value of 0.007 (0.05/7 SNPs) (**Table 1**)  Variants previously associated with NAS severity phenotypesAA + EAReferenceOPRM1OPRD1APNOCOPRK1COMT
Genes (5): OPRK1, PNOC, OPRM1, OPRD1, COMT
